Source: Rummagene, which extracts columns of genes from supplementary tables. Genes are given as human symbols even where the study used another organism, and not in the table's order.

Genes (2203): A2M, AAGAB, AAK1, AAMDC, AAR2, AASDH, AASS, ABCA1, ABCA10, ABCA2, ABCA5, ABCA6, ABCA8, ABCA9, ABCB8, ABCC3, ABCD4, ABCE1, ABHD14A, ABHD18, ABHD2, ABHD3, ABHD5, ABI1, ABI3BP, ABLIM3, ABT1, ACAA1, ACACB, ACADSB, ACADVL, ACAP1, ACCS, ACD, ACER3, ACO1, ACOT2, ACOT9, ACOX2, ACP5, ACSL3, ACTN2, ADAM15, ADAM17, ADAMTS10, ADAMTS12, ADAMTS2, ADAMTS7, ADAMTS8, ADAMTSL1, ADAMTSL2, ADARB1, ADCY9, ADD3, ADGRB3, ADGRE5, ADGRG2, ADH1B, ADHFE1, ADM, ADRA1A, AEBP1, AFDN, AFF4, AFMID, AGAP4, AGAP6, AGGF1, AGO4, AGPS, AGTRAP, AHDC1, AHI1, AIFM1, AIG1, AIMP1, AIRIM, AKAP10, AKAP13, AKAP6, AKAP7, AKAP9, AKIRIN2, AKNA, AKR1C2, AKT2, ALDH1A1, ALDH3A2, ALDH6A1, ALDH9A1, ALG11, ALG14, ALG2, AMFR, AMMECR1L, AMOTL2, ANAPC11, ANG, ANGEL2, ANGPT1, ANGPTL1, ANGPTL2, ANGPTL4, ANKAR, ANKFY1, ANKRD10, ANKRD11, ANKRD13C, ANKRD36, ANKRD36B, ANKRD36C, ANKRD37, ANKRD39, ANKRD53, ANKRD54, ANKS1A, ANO1, ANO6, ANTKMT, ANTXR2, ANXA1, ANXA4, AOC3, AOX1, AP1G1, AP2A1, AP4B1, AP4M1, AP5Z1, APEX1, APLP2, APOL1, APOL6, APPL2, AQP3, AR, ARAF, ARAP1, ARB2A, ARFGAP1, ARFGAP2, ARFGEF2, ARGLU1, ARHGAP12, ARHGAP20, ARHGAP24, ARHGAP5, ARHGEF10L, ARHGEF40, ARHGEF6, ARHGEF9, ARID5B, ARK2N, ARL10, ARL4D, ARL5B, ARL6IP1, ARL6IP5, ARL8A, ARMC10, ARMC5, ARMC8, ARMCX4, ARMCX6, ARPC5, ARSG, ARSI, ARSJ, ARV1, ASAP2, ASB13, ASCC2, ASPA, ASS1, ASXL1, ASXL2, ATAD1, ATAD2B, ATF7, ATF7IP2, ATG101, ATG13, ATG2B, ATM, ATOSA, ATP10D, ATP11B, ATP13A1, ATP6V0A2, ATP6V0B, ATP6V1B2, ATP8A1, ATP8B2, ATP9A, ATP9B, ATRN, ATXN1, ATXN1L, AUTS2, AXIN2, AZI2, B3GAT3, B3GNT9, B4GALT3, B4GALT4, B4GAT1, BACH1, BAG2, BAMBI, BASP1, BAZ2A, BBS4, BCAP31, BCL2L11, BCL2L13, BCLAF1, BCO2, BEST1, BHLHE40, BICC1, BIN3, BIRC2, BIRC6, BLCAP, BLOC1S1, BLOC1S2, BLZF1, BMP1, BMP4, BMP5, BMP7, BMPER, BNIP3, BOK, BOLA1, BOP1, BRAF, BRAT1, BRD1, BRD4, BRD9, BROX, BRWD1, BSDC1, BTAF1, BTBD19, BTBD9, BUB3, BYSL, C14orf119, C14orf132, C19orf12, C1D, C1QTNF2, C1QTNF7, C1RL, C1orf198, C1orf21, C3orf62, C5orf15, C6orf89, C8orf82, C9orf72, CAB39L, CABLES1, CACHD1, CACNA1D, CACNB2, CACUL1, CADPS2, CAMK2A, CAMK2N1, CAND1, CAPN7, CAPZA1, CARD16, CARHSP1, CASP1, CASP12, CASP2, CASP4, CASP8AP2, CASS4, CAVIN2, CBFA2T2, CBLB, CBR4, CBX5, CBX7, CCBE1, CCDC102B, CCDC127, CCDC137, CCDC142, CCDC149, CCDC174, CCDC18, CCDC28A, CCDC8, CCDC88A, CCK, CCL2, CCN1, CCN2, CCNB1IP1, CCNL2, CCNT2, CCR10, CCZ1, CD14, CD276, CD302, CD36, CD40, CD44, CD46, CD58, CD81, CD82, CD8A, CD99L2, CDAN1, CDC16, CDC25B, CDH11, CDH13, CDH23, CDK11B, CDK12, CDK13, CDK2, CDK2AP2, CDK5RAP2, CDKL1, CDO1, CDR2, CDV3, CDYL, CECR2, CELF2, CEMIP2, CEP126, CEP290, CEP350, CEP57, CEP57L1, CEP83, CEP95, CERS2, CERS5, CERT1, CES1, CFAP20, CFAP210, CFAP298, CFAP69, CFD, CFLAR, CH25H, CHCHD1, CHCHD3, CHIC2, CHPF, CHPT1, CHRAC1, CHRDL1, CHTF8, CHTOP, CIAPIN1, CIBAR1, CISD1, CITED2, CITED4, CKB, CLASP2, CLCC1, CLIP1, CLIP4, CLK4, CLMP, CLPTM1L, CLPX, CLTC, CMKLR1, CMTM3, CNEP1R1, CNIH1, CNKSR2, CNN2, CNNM3, CNOT1, CNOT10, CNOT12, CNPY2, CNTLN, CNTRL, COA8, COG1, COL13A1, COL21A1, COL27A1, COL5A1, COL5A2, COL6A1, COL6A2, COL6A3, COL6A5, COL6A6, COL8A1, COLEC12, COLGALT2, COMT, COPS5, COQ7, CORO1C, COX19, CPLANE1, CPSF2, CPSF4, CRADD, CREB3, CREB3L2, CREBZF, CREG1, CRELD1, CRELD2, CRLS1, CRTAP, CRY1, CRY2, CRYBG3, CS, CSDC2, CSGALNACT2, CSNK1A1, CSRP1, CSTA, CSTF1, CSTF3, CTCF, CTF1, CTPS1, CTSC, CTSF, CTSL, CUEDC1, CUL1, CUL3, CWF19L1, CYB561A3, CYB5A, CYB5R1, CYBRD1, CYLD, CYP27A1, CYP3A5, CYP46A1, CYP4B1, CYP7B1, CYRIA, D2HGDH, DAAM1, DAB2, DACT3, DAG1, DALRD3, DAP, DBP, DCAF10, DCAF16, DCAF7, DCAF8, DCC, DCP1A, DCP2, DCTN4, DCUN1D4, DDB1, DDB2, DDHD2, DDI2, DDIT3, DDIT4, DDRGK1, DDX17, DDX49, DDX51, DECR1, DELE1, DENND2A, DENND2B, DENND6A, DEPP1, DERL1, DERL2, DESI2, DHDDS, DHRS3, DHRS7B, DHX30, DHX9, DIDO1, DIMT1, DIP2A, DKK3, DLG1, DLGAP4, DMAC2L, DMAP1, DMTF1, DNAJB14, DNAJC1, DNAJC18, DNAJC4, DNAL1, DNALI1, DNPEP, DOCK4, DOCK6, DOLK, DONSON, DPAGT1, DPCD, DPF2, DPH3, DPH7, DPP6, DPP9, DPT, DPYD, DPYSL3, DRC8, DRG1, DROSHA, DSN1, DST, DTD1, DTNA, DTWD1, DTX3L, DTYMK, DUS1L, DUSP1, DUSP11, DUSP6, DYNC2H1, DYNC2I2, DYNC2LI1, DYRK1A, DYRK3, DZIP3, E2F6, EBP, ECD, ECHDC1, ECHDC2, ECHDC3, ECM1, ECM2, EDDM13, EDEM1, EDNRA, EEA1, EEF1AKMT3, EFCC1, EFHC1, EGFR, EGLN3, EHBP1, EHD1, EHMT1, EIF5, ELK3, ELL, ELMO1, ELN, ELOA, ELP6, EMC10, EMC3, EMD, EMID1, EMILIN1, EML4, EMP1, EMP2, ENDOD1, ENDOV, ENG, ENKD1, ENPEP, ENPP2, ENTPD4, EOGT, EP300, EP400, EPB41L1, EPB41L2, EPB41L3, EPB41L5, EPG5, EPHB6, EPHX1, EPHX2, EPM2AIP1, EPN1, ERAP2, ERBB2, ERCC3, ERCC6L2, ERG28, ERI3, ERICH1, ERN1, ERO1A, ETFRF1, ETHE1, ETS2, ETV1, EVL, EXOC3L4, EXOC4, EXOSC10, EXOSC9, EYA3, F11R, F2R, F8A1, FAABTP, FADS3, FAF2, FAH, FAM111A, FAM114A1, FAM131A, FAM133B, FAM13A, FAM174A, FAM180A, FAM184A, FAM193B, FAM20A, FAM228B, FAM3A, FAM3C, FAM53C, FAM76A, FAM8A1, FANCC, FAP, FARP2, FAS, FASTKD2, FAT3, FAXDC2, FBLN5, FBP1, FBXO11, FBXO22, FBXO25, FBXO38, FBXW11, FBXW7, FCHSD2, FDPS, FEZ1, FGD6, FGF7, FGFR1OP2, FGFR4, FHL1, FHOD1, FIBIN, FIGN, FILIP1, FKBP10, FKBP11, FKBP14, FKBP9, FMNL2, FMO2, FMO3, FMOD, FN1, FNDC3B, FNIP1, FOS, FOXK1, FOXN2, FOXN3, FOXO1, FOXO3, FOXRED2, FPGS, FRAS1, FREM1, FRMD4B, FRYL, FRZB, FSTL3, FTO, FUCA1, FUCA2, FXYD6, FZD1, G0S2, G6PC3, GAA, GAB1, GABPB2, GABRE, GADD45B, GALNT11, GALNT17, GALT, GANC, GAS2L1, GATAD1, GATC, GATD1, GBA1, GBA2, GBP1, GCC2, GCNT4, GDF10, GET1, GFOD1, GFPT2, GGA1, GGA2, GID8, GIGYF1, GJA5, GLA, GLB1L, GLE1, GLI2, GLIPR2, GLOD4, GLS, GLT8D1, GLT8D2, GLYR1, GMFB, GMPS, GNA12, GNAI1, GNL3, GOLGA4, GOLIM4, GOPC, GORASP2, GPATCH2, GPATCH2L, GPBP1, GPC3, GPM6B, GPN3, GPR107, GPR153, GPR157, GPSM1, GPSM2, GRB10, GRIA1, GRINA, GRK2, GRK4, GSE1, GSS, GSTA4, GSTK1, GSTM2, GSTM5, GTF2H1, GTF2IRD2, GTF2IRD2B, GTF3C1, GTF3C2, GTPBP1, GUCD1, GXYLT2, GYPC, GYS1, H1-10, HACD3, HACE1, HACL2, HADHB, HAGH, HAUS1, HAUS5, HBEGF, HEATR5A, HEATR5B, HEBP1, HEG1, HELZ, HEMK1, HEMK2, HEPH, HERC2, HERPUD1, HEXIM1, HGS, HIBCH, HIC1, HIF3A, HIKESHI, HILPDA, HIPK3, HIVEP3, HK1, HLX, HM13, HMCN1, HMGCLL1, HMGN1, HMGN2, HMGN3, HNRNPA1L2, HNRNPLL, HNRNPM, HOXA3, HOXB3, HPS5, HS3ST2, HSCB, HSD11B1, HSD11B2, HSD17B11, HSPB3, HSPB8, HSPG2, HTRA2, HTRA3, HYCC1, IAH1, IBA57, ICA1L, ICAM1, ICE2, ID2, IDH3A, IER2, IFFO1, IFIT1, IFNAR1, IFNGR1, IFNGR2, IFRD2, IFT27, IFT46, IFT57, IFT81, IFT88, IGF2BP2, IGSF10, IGSF8, IKZF5, IL11RA, IL15RA, IL16, IL17RC, IL1R1, IL1RAP, IL32, IL4R, IL6ST, IMP3, ING3, ING5, INMT, INPP5B, INSIG2, INTS10, INTS11, INTS14, INTS6, IP6K2, IQCK, IQCN, IQGAP1, IRAK4, IREB2, IRF1, IRS2, ISLR, ISOC2, ISY1, ITFG1, ITGA2, ITGA8, ITGA9, ITGAE, ITGB8, ITGBL1, ITIH5, ITPR1, ITPRIPL2, IVNS1ABP, IWS1, JDP2, JHY, JKAMP, JMJD1C, JRK, JUN, JUND, JUP, KANK3, KANK4, KANSL2, KAT8, KATNB1, KATNBL1, KCNJ2, KCNK6, KCNS3, KCTD10, KCTD12, KCTD15, KCTD16, KDELR2, KDELR3, KDM3B, KDM5A, KDM5B, KDM5C, KIAA0040, KIAA0319L, KIAA1328, KIAA1586, KIAA2013, KIDINS220, KIF13A, KIF5B, KIFAP3, KIFC3, KIRREL1, KITLG, KIZ, KLF11, KLF15, KLF2, KLHDC3, KLHL18, KLHL24, KLHL25, KLHL42, KLHL9, KPNA3, KPNA4, KRABD4, KRCC1, KREMEN1, KRI1, KYAT3, L3HYPDH, LAMA4, LAMB1, LAMB2, LAMC1, LAPTM4B, LARP4, LATS1, LBH, LCLAT1, LCMT1, LCOR, LDB1, LDLRAP1, LEFTY2, LEMD2, LEMD3, LGALS8, LGMN, LIFR, LIMA1, LIMCH1, LIMS1, LITAF, LMAN1, LMAN2, LMBR1L, LMCD1, LMF1, LMNA, LMO4, LNPEP, LOX, LOXL1, LPAR6, LPIN1, LRBA, LRCH3, LRIF1, LRIG3, LRP1, LRP4, LRP5, LRRC57, LRRC58, LRRFIP1, LRRFIP2, LRRK2, LRRN3, LSAMP, LSG1, LSM10, LSM6, LTA4H, LTBP2, LTBP4, LTN1, LTO1, LUC7L3, LUM, LUZP1, LYRM1, LYRM9, LYSMD1, MACF1, MACO1, MACROD2, MAD2L2, MAEA, MAF, MAFB, MAGI2, MAK, MAK16, MAL, MAMDC2, MAN1A1, MAN1C1, MAN2B2, MAN2C1, MAOA, MAOB, MAP1LC3C, MAP2K3, MAP2K4, MAP3K11, MAP3K2, MAP3K3, MAP3K4, MAP3K5, MAP3K8, MAP6, MAPK10, MAPK14, MAPK7, MAPK8, MAPK8IP3, MARCHF6, MARCHF7, MAST4, MAT2B, MBD5, MCC, MCCC1, MCCC2, MCEE, MCFD2, MCM3AP, MCM6, MCOLN2, MCOLN3, MCUR1, MDFI, MDK, MED13L, MED16, MED23, MED4, MED6, MED9, MEF2D, MEGF6, MEIS2, MEOX2, METTL1, METTL14, METTL23, METTL2B, MFAP1, MFAP2, MFAP4, MFN1, MGA, MGAT1, MIA3, MIB2, MICAL3, MICALL2, MICOS10, MICU3, MIF4GD, MIMS1, MINDY2, MINDY4, MITF, MKLN1, MKNK2, MLF1, MLLT10, MLXIP, MME, MMP19, MMP2, MMP23B, MMS19, MNS1, MOB3B, MOB3C, MOK, MON2, MOXD1, MPDU1, MPHOSPH10, MPHOSPH6, MPHOSPH8, MPI, MPST, MRC2, MRPL15, MRPL17, MRPL2, MRPL43, MRPS22, MRPS25, MRPS27, MRPS5, MSH6, MSRB1, MTA3, MTARC2, MTHFD1, MTHFD1L, MTPAP, MTRES1, MTREX, MTRFR, MTRR, MTSS1, MTURN, MTX2, MUSK, MXD4, MXRA5, MXRA8, MYADM, MYD88, MYH10, MYNN, MYO10, MYOF, MYSM1, N4BP2L1, N4BP2L2, NAA16, NAA35, NAA50, NAB1, NABP1, NACC2, NAPA, NAT10, NAV2, NAV3, NBAS, NBEAL1, NBL1, NBPF1, NBPF19, NBPF8, NBPF9, NBR1, NCAM2, NCBP1, NCBP3, NCK1, NCLN, NCOA2, NCOA4, NDUFA10, NDUFA11, NDUFAF1, NDUFC2, NEB, NEBL, NECAP1, NECTIN2, NEDD9, NEIL1, NEK1, NEK6, NEK7, NELFA, NF2, NFAT5, NFATC2, NFKBIA, NFKBIZ, NFX1, NGDN, NHERF1, NHERF2, NHLRC3, NHSL2, NIP7, NIPA2, NIT1, NIT2, NKTR, NME7, NMI, NMT2, NNMT, NOC3L, NOC4L, NOCT, NOL6, NOP14, NOPCHAP1, NOTCH2, NPC1, NPEPPS, NPHP3, NPIPB11, NPIPB12, NPIPB15, NPIPB5, NPLOC4, NPNT, NRBF2, NRDC, NRP1, NRP2, NSL1, NSRP1, NT5C3A, NT5DC1, NT5DC3, NTNG1, NTPCR, NUAK1, NUBP1, NUFIP1, NUFIP2, NUP107, NUP153, NUP214, NUP50, NXF1, NYNRIN, OARD1, OBSL1, ODR4, OFD1, OGT, OLFML1, OLFML2A, OLFML3, OMA1, OMG, OPA1, OPA3, OPHN1, ORC2, ORC3, ORC4, ORMDL1, OSBPL1A, OSBPL2, OSGEPL1, OSGIN2, OSMR, OSTF1, OTUD1, OTUD4, OTUD7B, OXLD1, P4HA1, P4HA2, PABPC4, PACS1, PAFAH1B1, PAFAH1B2, PALLD, PALM, PALS1, PAN3, PANK3, PAPSS2, PARD3B, PARP1, PARP6, PAXBP1, PBX1, PCBP1, PCDH15, PCDH7, PCDHB7, PCDHGC3, PCGF3, PCMTD2, PCSK5, PDCD4, PDCD6IP, PDE12, PDE3B, PDE4B, PDE4D, PDE5A, PDE7A, PDGFRA, PDIA5, PDLIM2, PDP1, PDRG1, PDS5A, PDZD8, PDZRN3, PEAK1, PELI2, PELO, PEMT, PENK, PER2, PER3, PES1, PEX11B, PEX16, PEX2, PFDN4, PFKFB3, PFKM, PGAP1, PGAP2, PGAP4, PGGT1B, PGM1, PGM3, PGR, PGS1, PHACTR2, PHACTR3, PHC3, PHF11, PHF12, PHLDA3, PHLDB2, PHTF1, PHYKPL, PI4K2A, PI4KB, PIEZO1, PIEZO2, PIGB, PIGL, PIGM, PIGO, PIH1D1, PIK3IP1, PIKFYVE, PIM3, PINLYP, PIP5K1A, PISD, PITRM1, PKD2, PKN2, PKNOX2, PKP4, PLA2G4C, PLA2G5, PLA2R1, PLAA, PLAC9, PLAGL1, PLAU, PLAUR, PLBD1, PLD1, PLEC, PLEKHF1, PLEKHH2, PLEKHO2, PLGRKT, PLK3, PLOD2, PLPP1, PLPP3, PLSCR4, PLTP, PLXDC2, PLXNA2, PLXNA3, PLXNB1, PLXNB2, PMEPA1, PML, PMP22, PNISR, PNN, PNP, PNPLA6, POFUT2, POGZ, POLE3, POLI, POLM, POLR1C, POLR1G, POLR2I, POLR2J2, POLR3C, POLR3H, POLR3K, POM121C, POMK, POMT1, POR, POU2F1, PPARGC1A, PPDPF, PPFIBP1, PPIF, PPIG, PPL, PPM1K, PPP1CC, PPP1R15A, PPP1R15B, PPP1R35, PPP1R3C, PPP2CB, PPP2R2A, PPP2R2D, PPP2R5D, PPP3CA, PPP4R1, PPP6R3, PPRC1, PPWD1, PRCC, PRCP, PRDM6, PRDX4, PRELP, PREPL, PRG4, PRICKLE1, PRICKLE2, PRKAA2, PRKAB2, PRKAG2, PRKCA, PRKCB, PRKD1, PRKG1, PROSER2, PROSER3, PRP4K, PRPSAP1, PRPSAP2, PRR14L, PRR16, PRRC2B, PRXL2A, PRXL2C, PSEN1, PSENEN, PSMA1, PSMD12, PSMD14, PSMD9, PSME3IP1, PSPH, PTAR1, PTBP2, PTCD2, PTCD3, PTCH1, PTGDS, PTGER1, PTGER4, PTGIR, PTGS2, PTK7, PTPA, PTPN14, PTPN2, PTPN5, PTPRD, PTPRG, PTPRQ, PTPRS, PTPRZ1, PTRHD1, PTX3, PURA, PUS7L, PYGL, QPRT, QSOX1, RAB14, RAB18, RAB32, RAB3D, RAB3IP, RAB40B, RAB5A, RABAC1, RABGAP1L, RABGGTB, RABIF, RABL2A, RAD1, RAD54L2, RAF1, RAI2, RALA, RALGAPA2, RANBP10, RAP2B, RAPH1, RARA, RARB, RARRES2, RARS2, RASD1, RASGEF1B, RASSF2, RAVER2, RBFA, RBM17, RBM25, RBM27, RBM48, RBM4B, RBM5, RBM6, RBMX, RBMXL1, RC3H2, RCAN1, RCOR3, RECK, REEP1, REPS1, REST, RETREG1, RETSAT, REV1, REV3L, RFC2, RFNG, RFT1, RFX2, RGCC, RGL1, RGPD2, RGPD8, RGS11, RGS3, RHBDD1, RHBDD2, RHEB, RHOBTB1, RHOJ, RIC1, RILPL2, RIMKLB, RIN2, RIN3, RIOK1, RNF11, RNF122, RNF126, RNF149, RNF167, RNF170, RNF19A, RNF217, RNF24, RNPC3, RNPEPL1, RO60, ROBO1, ROBO2, ROCK2, ROR2, RORA, RPAP2, RPGR, RPL26, RPS6KA3, RRAGC, RRBP1, RREB1, RSPH3, RSPO1, RSPO2, RSRP1, RUFY3, RUNX1, RUNX1T1, RWDD4, RXRA, RYR2, S100A13, S100A16, S100A4, S100A6, S100PBP, S1PR1, S1PR2, SAMD5, SAMD9L, SAMHD1, SANBR, SAR1B, SAT1, SAYSD1, SCAF11, SCAF8, SCAMP2, SCAPER, SCARB2, SCARF2, SCCPDH, SCFD1, SCN4B, SCN7A, SDAD1, SDK1, SDK2, SEC14L1, SEC16A, SEC22A, SEC23B, SEC24B, SEC61A1, SECISBP2, SECISBP2L, SEH1L, SELENOP, SELENOS, SEMA3B, SENP6, SENP7, SEPHS2, SERINC5, SERPINB9, SERPINE1, SERPING1, SERTAD2, SESN1, SESN3, SETBP1, SETD5, SETDB1, SETMAR, SF3B5, SFT2D1, SFT2D2, SFXN3, SGCA, SGCD, SGCG, SGIP1, SH2D4A, SH3D19, SH3KBP1, SH3PXD2A, SHLD2, SHOC2, SHPRH, SIKE1, SIL1, SIN3A, SKI, SKIL, SLC10A3, SLC11A2, SLC12A6, SLC16A12, SLC16A2, SLC16A4, SLC16A7, SLC1A5, SLC20A2, SLC22A5, SLC25A1, SLC25A16, SLC25A17, SLC25A27, SLC25A33, SLC25A37, SLC25A38, SLC25A39, SLC25A45, SLC29A1, SLC2A10, SLC2A8, SLC30A5, SLC30A7, SLC31A1, SLC33A1, SLC35A1, SLC35B4, SLC35D1, SLC35D2, SLC35E1, SLC35E2B, SLC35E3, SLC35F5, SLC37A3, SLC38A10, SLC38A2, SLC38A5, SLC39A10, SLC39A13, SLC39A14, SLC39A4, SLC39A9, SLC3A2, SLC40A1, SLC41A1, SLC41A3, SLC43A1, SLC44A1, SLC44A2, SLC48A1, SLC51B, SLC71A2, SLC75A1, SLC8B1, SLC9A8, SLCO3A1, SLF2, SLFN11, SLIT2, SLIT3, SLITRK2, SLU7, SMAD7, SMARCA2, SMARCA4, SMARCA5, SMARCC1, SMARCC2, SMIM14, SMIM20, SMIM8, SMNDC1, SMPDL3A, SMTNL2, SMYD4, SNAP23, SNAPC1, SNCA, SNED1, SNN, SNRPA1, SNRPN, SNTB2, SNUPN, SNX13, SNX27, SNX4, SOCS1, SOCS5, SORL1, SOS2, SOWAHC, SOX13, SPAG9, SPATA13, SPATA6, SPDYE18, SPDYE21, SPDYE3, SPDYE5, SPECC1L, SPEN, SPG7, SPHK1, SPINT2, SPON1, SPPL2B, SPTBN1, SPTLC1, SPTY2D1, SRD5A3, SREK1, SREK1IP1, SRFBP1, SRGAP1, SRGN, SRP54, SRPRB, SRPX2, SRRD, SRSF11, SRSF2, SSRP1, ST3GAL1, ST3GAL4, ST3GAL5, ST6GALNAC4, ST6GALNAC5, ST8SIA1, STAMBPL1, STARD13, STAT2, STAT3, STBD1, STEAP1, STEAP2, STEAP4, STIM1, STIM2, STK10, STK17B, STK35, STK38L, STK40, STON2, STRIP1, STRN3, STT3B, STX16, STX2, STX5, STX6, STXBP5, SUGP2, SULT1A1, SULT1C4, SUN1, SUOX, SUPT16H, SUPT20H, SUPV3L1, SVEP1, SYDE2, SYMPK, SYNE1, SYNGR2, SYNJ2, SYT17, SYVN1, SZT2, TAB2, TAF12, TAGLN2, TANC1, TANC2, TANK, TAPT1, TARS1, TARS2, TATDN1, TBCK, TBL1XR1, TBP, TBX4, TCEAL3, TCF21, TCIM, TCOF1, TCP11L2, TCTN3, TECR, TEF, TEX10, TEX264, TFPI, TGFBR3, TGIF1, TGM2, THADA, THAP5, THBS1, THBS3, THOC1, THRB, THSD1, THUMPD3, TIA1, TIMM21, TIMP3, TLE2, TLE5, TM2D2, TM2D3, TM9SF4, TMBIM1, TMBIM4, TMCO1, TMEM101, TMEM108, TMEM115, TMEM119, TMEM120A, TMEM130, TMEM134, TMEM138, TMEM140, TMEM150A, TMEM160, TMEM168, TMEM170A, TMEM175, TMEM176A, TMEM176B, TMEM178A, TMEM18, TMEM185A, TMEM192, TMEM200B, TMEM214, TMEM222, TMEM233, TMEM237, TMEM242, TMEM243, TMEM259, TMEM33, TMEM37, TMEM39A, TMEM39B, TMEM41A, TMEM45A, TMEM47, TMEM60, TMEM63A, TMEM67, TMEM69, TMEM80, TMEM87B, TMEM9, TMEM94, TMEM98, TMEM9B, TMF1, TMOD3, TMT1A, TMTC3, TMUB2, TMX1, TMX2, TMX3, TNC, TNFAIP2, TNFAIP6, TNFRSF10B, TNFRSF10D, TNFRSF11B, TNFRSF12A, TNFRSF19, TNFRSF1A, TNFRSF21, TNFSF13, TNIK, TNIP1, TNKS2, TNPO1, TNPO3, TNS3, TNXB, TOGARAM1, TOM1, TOM1L2, TOR1AIP1, TOX2, TP53RK, TPCN1, TPGS2, TPM3, TPMT, TPP1, TPPP, TPRA1, TPRG1, TRAF3IP2, TRAF5, TRAF7, TRAFD1, TRAK2, TRAM2, TRANK1, TRDMT1, TRIM47, TRIM52, TRIM56, TRIP10, TRIP12, TRPM4, TRRAP, TSC22D3, TSC22D4, TSHZ1, TSHZ3, TSPAN4, TSPAN9, TSPYL4, TST, TTC14, TTC17, TTC28, TTC38, TTC39C, TTC7A, TTI2, TTL, TTLL4, TUB, TUBGCP2, TUG1, TUT4, TUT7, TXLNG, TXN2, TXNDC16, TYRO3, TYW1, UACA, UBA3, UBA6, UBAC2, UBAP1, UBE2D4, UBE2G2, UBE2K, UBE3B, UBN2, UBQLN2, UBR2, UBR3, UBXN10, UBXN4, UBXN6, UBXN7, UCK2, UCP2, UFL1, UGGT1, UGGT2, ULK1, ULK4, UNC45A, UNC50, UNC5C, UPF2, UPF3A, UQCC3, UQCC5, URB1, UROS, USP14, USP32, USP39, USP4, USP53, USP54, USP9Y, UVRAG, UVSSA, VAV2, VCAN, VEGFC, VEGFD, VGLL3, VPS13D, VPS26A, VPS35L, VPS41, VPS4A, VPS51, VSIG10, VSIR, VSTM4, VWA1, VWA5A, WBP2, WDFY1, WDFY2, WDR19, WDR36, WDR45, WDR48, WDR59, WHAMM, WIPF1, WIPI1, WNK1, WNT2, WRN, WSB1, WWC2, WWP1, XPO6, XPR1, YIF1B, YIPF4, YKT6, YLPM1, YRDC, YTHDC2, YTHDF1, YTHDF2, ZBED3, ZBTB35, ZBTB37, ZBTB44, ZC2HC1A, ZC3H10, ZC3H14, ZC3H7A, ZCCHC14, ZCCHC9, ZDHHC11, ZDHHC11B, ZDHHC14, ZDHHC17, ZEB2, ZFAND1, ZFP36, ZFP36L2, ZFTRAF1, ZFX, ZFYVE16, ZFYVE27, ZFYVE9, ZHX2, ZHX3, ZMAT5, ZMIZ1, ZMIZ2, ZMPSTE24, ZMYM2, ZMYM5, ZNF10, ZNF106, ZNF12, ZNF181, ZNF195, ZNF217, ZNF248, ZNF263, ZNF264, ZNF275, ZNF277, ZNF280D, ZNF302, ZNF334, ZNF335, ZNF33B, ZNF397, ZNF426, ZNF429, ZNF44, ZNF445, ZNF451, ZNF462, ZNF471, ZNF506, ZNF514, ZNF518A, ZNF519, ZNF559, ZNF562, ZNF574, ZNF576, ZNF587, ZNF592, ZNF595, ZNF609, ZNF622, ZNF641, ZNF706, ZNF714, ZNF721, ZNF770, ZNF791, ZNF800, ZNF814, ZNF83, ZNF844, ZNF875, ZNF880, ZNF891, ZNF91, ZRANB2, ZSCAN18, ZXDC, ZYX
Column: NIHMS1624031-supplement-1624031_Supp_Tab4.xlsx-Cluster_30_SS2-Alveolar_Fibroblast
Caption: SCN7A and glutamate receptor GRIA1 suggest alveolar fibroblasts are excitable cells with glutamatergic input (**Supplementary Table 4**)

Genes (650): ABCA1, ABHD5, ABL1, ABL2, ACP5, ACSL4, ADAMTS1, ADAMTS15, ADAMTS4, ADAMTS9, ADD3, AKR1A1, ALDH1A3, ALG13, ALOX5AP, ANK2, ANKRD28, ANKRD53, APOC1, APOD, APOE, AREG, ARID5B, ATP13A3, ATP1B3, ATP2A2, B2M, B4GALT1, BACE1, BACH2, BAG3, BANP, BDKRB1, BICC1, BIN1, BMERB1, BNC2, BOC, BRIX1, BST2, BTG3, BZW1, BZW2, C11orf96, C1QTNF1, C1QTNF4, C1R, C1S, C1orf21, C1orf56, C2, C2orf66, C3, C7, C9orf72, CADM3, CCDC28B, CCDC71L, CCDC80, CCL19, CCL21, CCND2, CCNH, CCNL1, CCT2, CD248, CD47, CD63, CD74, CDC42SE1, CDKN1A, CDKN2A, CDON, CEBPB, CEBPZ, CENPW, CFI, CHD1, CHMP1B, CHST11, CHSY1, CLCF1, CLDN1, CLDN11, CLEC11A, CNIH1, COL14A1, COL1A1, COL1A2, COL3A1, COL5A2, COL6A1, COL6A2, COL6A3, COMMD6, COPS8, CPNE8, CPXM1, CREM, CRISPLD1, CRISPLD2, CSNK1D, CTH, CTHRC1, CTNNB1, CTSC, CTSH, CTSK, CTSL, CXCL1, CXCL12, CXCL16, CXCL2, CXCL3, CXCL6, CYCS, CYP1B1, CYP26B1, DBF4, DCAF13, DCLK1, DDIT4, DDX21, DDX27, DDX3Y, DEPTOR, DHX36, DIPK2A, DIRAS3, DKC1, DKK1, DMKN, DNAJA1, DNAJB1, DNAJB9, DNMBP, DPM1, DPT, DPYSL3, DUSP1, DUSP2, DUSP5, EEF1B2, EEF1D, EEF1G, EFEMP1, EGFLAM, EGLN1, EGR1, EIF2AK3, EIF2S1, EIF3B, EIF3J, EIF3M, EIF4A3, EIF4E, EIF4EBP1, EIF5B, ELAPOR2, ELL2, ELOC, ELOVL5, EMILIN1, ENO1, EPB41L3, EPHA2, EPSTI1, ERRFI1, ESYT2, ETF1, ETV3, EVA1C, F11R, F3, FAM124A, FAU, FBL, FGF2, FGF7, FGFR1, FKBP11, FKBP1A, FLRT2, FNDC4, FOSL1, FOSL2, FOXC1, FOXK1, FOXO3, FRG1, FST, FTH1, FTL, FUNDC2, FXYD5, GABPB1, GAS1, GASK1B, GATA6, GDF15, GEM, GFPT2, GGCT, GJA1, GLI3, GLT8D2, GLUL, GNL2, GNL3, GPC1, GPNMB, GPRC5A, GPX1, GRPEL1, GSPT1, GTF2B, GTF3C3, GTPBP4, GUK1, HAPLN3, HAS1, HAS2, HIGD2A, HIPK3, HK2, HLA-B, HLA-DPB1, HLA-DRA, HLA-DRB1, HLA-DRB5, HNRNPAB, HNRNPDL, HNRNPF, HNRNPU, HOMER1, HSPA5, HSPA8, HSPA9, HSPD1, HSPE1, ID2, ID4, IER2, IER3, IFI16, IFI27, IFI27L2, IFITM1, IFITM3, IGF1, IGFBP2, IGFBP3, IGFBP4, IL11RA, IL15, IL1R1, ILF2, IMPDH2, INAFM1, ING1, INPP1, INTS15, IRAK3, IRF2BP2, ISG20, ITM2A, JUNB, JUND, KCNE4, KCNK15, KCTD20, KDM6B, KHDRBS3, KLF4, KLF9, KPNA2, LARP4, LDB2, LDHA, LDLR, LGALS2, LIF, LONRF2, LRRC59, LSAMP, LXN, LY6E, LY96, MAFF, MAGOH, MAP4K4, MAPK1IP1L, MAPKAPK2, MARCKSL1, MARK3, MAT2A, MATN2, MB21D2, MCL1, MDK, MEDAG, MEIS1, MEIS2, METAP2, METRNL, METTL15, MICU2, MIDN, MIF, MIMS1, MLLT11, MMP14, MMP19, MMP2, MPZL1, MRPL50, MRTO4, MSX1, MT1A, MT1E, MT1M, MT1X, MT2A, MTHFD2, MYC, MYL6B, NABP1, NAF1, NAGK, NAMPT, NCOA7, NDEL1, NEGR1, NFE2L2, NFIA, NFIB, NFIL3, NFKBIA, NGF, NGFR, NIFK, NIP7, NKD2, NME1, NNMT, NOAZFP, NOC2L, NOLC1, NOP16, NOP56, NOP58, NPC2, NPM1, NPW, NR4A2, NR4A3, NTRK2, NUCLEOLIN, NUDT11, NXT1, OAF, OGN, OLFML3, OSMR, OSR1, OSTC, PABPC1, PABPC4, PAPPA, PAXBP1, PBRM1, PCOLCE, PDCD5, PDE10A, PDE12, PDE4B, PDE4D, PDE7B, PDLIM4, PDPN, PEG10, PER1, PFDN2, PFDN5, PGAP1, PHGDH, PHLDA1, PHLDA2, PHPT1, PI15, PIM1, PIM3, PITPNC1, PKP2, PLA2G2A, PLAAT4, PLAUR, PLIN2, PLOD2, PLSCR1, PLXDC1, PMAIP1, PMM2, PNO1, PNPLA8, PNRC1, POLR1C, PPA1, PPAT, PPP1R15B, PPP3CA, PRDX6, PRKAR1A, PRKCI, PRMT9, PROS1, PRPF4, PSMG1, PTGDS, PTHLH, PTN, PTP4A1, PTPN1, PTRH2, PUS3, PWWP3B, PXDC1, PYCARD, QPRT, RABGEF1, RAN, RANBP2, RARRES1, RBM39, RBM8A, RBMS1, RBP1, RBP5, RDH10, REL, RGS16, RGS2, RGS4, RHOQ, RHOU, RIOK1, RND3, RNF145, RNF149, ROBO3, RORA, RPF2, RPL10, RPL11, RPL12, RPL13, RPL13A, RPL17, RPL18, RPL18A, RPL19, RPL22L1, RPL23, RPL26, RPL27, RPL28, RPL29, RPL31, RPL32, RPL34, RPL35, RPL35A, RPL36, RPL36A, RPL37, RPL37A, RPL38, RPL39, RPL41, RPL7, RPL7A, RPLP0, RPLP1, RPLP2, RPS10, RPS12, RPS13, RPS14, RPS15, RPS15A, RPS17, RPS18, RPS19, RPS2, RPS20, RPS21, RPS23, RPS24, RPS27, RPS27A, RPS28, RPS29, RPS3, RPS4Y1, RPS5, RPS6, RPS6KA3, RPS8, RPS9, RRP1, RRS1, RSL1D1, RSPO3, S100A10, S100A13, S100A6, SAR1A, SAT1, SCG2, SDCBP, SEC61G, SELENOK, SELENOS, SEMA6A, SERINC5, SERPINE2, SERPINF1, SET, SF1, SFPQ, SGK1, SH3BGRL3, SH3BP5, SH3PXD2B, SIK1, SLC19A2, SLC20A1, SLC25A19, SLC25A32, SLC2A3, SLC3A2, SLC7A8, SLIRP, SMARCA2, SNAI2, SNRPB, SNRPD1, SNRPF, SNRPG, SNU13, SNX3, SOCS3, SOD2, SOX4, SPRY2, SPSB1, SPTSSA, SRM, SRP19, SRPX, SRSF6, SRSF7, SS18L2, STAT3, STEAP1, STEAP2, STIM2, SULF2, SUSD6, SYAP1, SYNCRIP, TBX18, TC2N, TCEAL9, TEX10, TFAM, TFDP2, TFPI2, TFRC, TGIF1, THBS1, THBS2, TIMM8A, TIMP1, TIPARP, TLE1, TMA7, TMEM165, TMEM176A, TMEM176B, TMEM258, TMEM70, TMSB10, TNFAIP6, TNFRSF10B, TNFRSF1A, TNFSF10, TNFSF13B, TNRC6C, TOB1, TPBG, TPT1, TRAF4, TRIB1, TRMT10C, TSEN34, TSHZ2, TSPYL2, TSR1, TSTD1, TUBA1C, TUBB2A, TUBB3, TUBB6, TWIST1, TWIST2, TYMP, TYMS, UAP1, UBA52, UBC, UBD, UBE2D1, UBE2S, UGCG, UGDH, UGP2, UPP1, UQCRH, VCAM1, VEGFA, VEGFC, VIM, WDR43, WDR74, WDR86, WT1, WTAP, XBP1, YBX3, ZDBF2, ZDHHC9, ZFAND5, ZFP36L1, ZFP36L2, ZMAT3, ZNF331, ZNF410, ZNF593, ZNF800
Column: NIHMS1624031-supplement-1624031_Supp_Tab4.xlsx-Cluster_31-Lipofibroblast
Caption: SCN7A and glutamate receptor GRIA1 suggest alveolar fibroblasts are excitable cells with glutamatergic input (**Supplementary Table 4**)

Genes (631): A1BG, ABCC9, ABHD3, ABLIM2, ABR, ACP2, ACTN4, ADAMTS9, ADAMTSL3, ADAP2, ADCY3, ADD1, ADD3, ADGRA2, ADGRD1, ADGRF5, ADGRG6, ADGRL2, ADI1, ADK, AFAP1L2, AGTR1, AKAP8L, AKAP9, ALKAL2, ANGPT2, ANKRD11, ANKRD12, ANKRD44, ANO6, ANXA6, AP2B1, AP2M1, APMAP, APOE, APOLD1, AQP1, ARFGAP3, ARHGAP10, ARHGAP18, ARHGAP29, ARHGAP42, ARHGAP6, ARHGDIA, ARHGDIB, ARHGEF12, ARHGEF17, ARID4B, ASAH1, ASAP1, ATAD1, ATG9A, ATP2B4, ATP5F1B, ATP5MC3, ATP6AP1, ATP6AP2, ATP6V0B, ATP6V0D1, ATP6V1E1, ATP6V1G1, B2M, BAZ2A, BBX, BCAR1, BCL2L1, BGN, BLTP1, BMPER, BNIP3L, BSDC1, BSG, BTG1, BTN2A1, CADM1, CALD1, CALR, CARMIL1, CBFA2T3, CCDC102B, CCDC186, CCDC68, CCDC88A, CCL20, CCND3, CD4, CD59, CD99, CDC42EP2, CDC42EP4, CDC5L, CDH19, CDH6, CDK9, CEBPD, CENPP, CERS6, CFDP1, CFL1, CHD9, CHM, CHN1, CHST12, CHST2, CITED2, CLDND1, CLEC11A, CLMN, CNTN4, COBLL1, COL18A1, COL4A1, COL4A2, COL5A3, COMMD7, COX4I2, COXFA4L2, CPM, CRK, CRTC3, CSPG4, CTBP2, CTDSPL, CTSA, CTSD, CYB5B, CYBA, CYGB, CYRIA, CYSTM1, CYTH2, CYTH3, DDX17, DDX3Y, DENND2B, DGKG, DGKH, DLC1, DLL1, DMD, DMRT2, DMWD, DOCK6, DOK6, DPYSL2, DSE, DUSP4, DYNC1I2, DYRK2, EBF1, ECE1, ECM1, EDIL3, EDNRB, EFEMP1, EFEMP2, EFHC1, EFHD2, EGFL6, EHD2, EMC7, ENG, EPAS1, EPB41L2, EPC1, EPS8, EPS8L1, ERICH1, ERLEC1, ERP44, ESAM, ETS1, ETV1, ETV5, EVA1B, EVA1C, EVL, EZR, F10, F2R, FABP5, FAM107A, FAM13C, FAM162B, FAM204A, FARP1, FAT1, FBXO21, FCGRT, FDX1, FERMT2, FGD4, FHL5, FKBP5, FOXF1, FOXF2, FRMD4A, FRMD4B, FRMD8, FXYD6, FYN, FZD1, GABRB2, GADD45G, GAS6, GCC2, GCLM, GDI1, GJA4, GJC1, GLRX, GLRX5, GMFG, GNAI1, GNG11, GPATCH2, GPC4, GPR20, GPSM3, GPX3, GRAMD2B, GRK5, GRN, GSDMD, GUCY1A2, GUCY1B1, H1-10, H3-3B, HDAC1, HECTD1, HES1, HES4, HEYL, HGF, HIGD1B, HLA-A, HLA-B, HLA-C, HMOX2, HOOK3, HOXA5, HOXB2, HOXB4, HPGD, HRH2, HSPA2, HYAL2, ID1, ID3, IDH2, IFI27L2, IFI6, IFIT3, IFITM3, IFNGR1, IGFBP2, ILF3, IMPA2, INKA2, INPP4B, INPP5K, INSC, IRF9, ISCA1, ISG15, ITGA1, ITGA4, ITGB1, ITIH5, ITM2C, ITPR2, ITPRID2, JADE1, JAK1, KANK3, KCNJ8, KCNK17, KCNK3, KCNK6, KIAA0040, KLF9, KLHDC3, KLHL23, KLHL42, KMT2E, KTN1, LAMA2, LAMB1, LAMC3, LAMP1, LAPTM4A, LBR, LDB2, LEF1, LENG8, LEPROT, LGALS3BP, LGI4, LHFPL6, LIMD2, LIMS1, LONRF1, LPL, LRCH4, LRCOL1, LRPAP1, LSM8, LUC7L3, LURAP1L, LY6E, LZTS1, M6PR, MAGED2, MAP1LC3A, MAP4K5, MARCKSL1, MASP1, MATN3, MCAM, MCTP2, MDK, MEF2C, MEST, METTL17, MFGE8, MGLL, MGST2, MKLN1, MLH3, MLLT3, MOB3B, MOCS1, MT1E, MT1F, MT1M, MT2A, MTDH, MXD4, MYH9, MYLIP, MYO10, MYO1B, MYO6, N4BP2L2, NBEAL1, NBN, NCALD, NCK2, NCKAP5, NCKIPSD, NCOA3, NCOR1, NCSTN, NDN, NDNF, NDRG1, NDRG2, NDUFS2, NES, NEXN, NFAT5, NFATC4, NID1, NIPBL, NKTR, NOTCH2, NOTCH3, NR1H2, NR1H3, NR2F1, NR2F2, NR3C1, NRCAM, NSD3, NSMCE3, NT5DC2, NUCB1, NXF1, OBSCN, OLFM2, OSBPL8, OSTM1, OTULINL, P2RY14, PACSIN3, PAG1, PAIP2, PAQR4, PARP14, PCDH1, PCDH18, PDCD7, PDE8B, PDGFRB, PDHB, PDZD2, PEAR1, PELI1, PELO, PERP, PGRMC1, PHC2, PHLDA1, PIK3R1, PKN1, PLCB1, PLCE1, PLEKHA1, PLEKHA2, PLEKHA5, PLEKHH3, PLOD1, PLOD3, PLXDC1, PLXND1, PNN, PNPLA8, POLR2B, PON2, POR, PPIB, PPP1R12A, PPP1R14A, PRDM1, PREX2, PRKAR2B, PRKX, PRMT1, PRR16, PTEN, PTGR3, PTH1R, PTK2, PTN, PTP4A3, PTPN12, PTPRA, PTPRD, RAB11B, RAB14, RAB5A, RAB5C, RAB7A, RAC1, RAN, RAPGEF5, RAPH1, RARA, RASAL2, RASD1, RASSF4, RB1, RBBP4, RBM3, RBM39, RBPMS, RCN1, RCSD1, RERE, RERG, RFTN1, RGN, RGS5, RHBDF1, RHOB, RHOBTB3, RHOC, RIF1, RNF115, RNF139, ROCK2, RPL7L1, RPN2, RPS26, RPS6KA2, RRAD, RSBN1L, RYK, SASH1, SCGB1A1, SCGB3A1, SDC2, SELENBP1, SELENOF, SELENOS, SEMA5A, SEMA6D, SEPTIN11, SEPTIN4, SEPTIN9, SERPINB6, SERPINI1, SF3B1, SGCE, SGIP1, SGSM3, SH3KBP1, SHFL, SLC12A2, SLC22A17, SLC25A5, SLC2A3, SLC35B3, SLC38A2, SLC44A2, SLC75A1, SMC5, SMIM3, SNAI2, SNRK, SNRPB, SNW1, SOCS2, SON, SORT1, SOX4, SOX5, SPARC, SPATS2L, SPON2, SPRED1, SPRY1, SPRY4, SRRM1, SRRM2, SRSF10, SSU72, STARD13, STING1, STOM, SYDE1, SYNE2, SYNM, SYPL1, TACC1, TANC1, TAOK3, TAP1, TAPBP, TASP1, TBC1D10A, TBC1D20, TBPL1, TBX2, TBX3, TBX5, TCF21, TCF25, TCF4, TCIM, TEAD2, TENT5A, TERF2IP, TESC, TFPI, TGFB1I1, TGFB2, THY1, TJP1, TKT, TLE1, TLE4, TLE5, TLN1, TMBIM6, TMCO1, TMEM106C, TMEM109, TMEM204, TMEM259, TMEM266, TMEM50A, TMEM50B, TMEM59, TMEM74B, TMX1, TNFRSF14, TNFRSF21, TNIP2, TNS2, TNS3, TOP1, TPPP3, TRAPPC12, TRAPPC4, TRIB2, TRIM13, TRPC4, TRPC6, TRPV2, TSC22D3, TSC22D4, TSG101, TSLP, TSPAN12, TSPAN3, TSPAN4, TSPAN7, TSPYL2, TTYH2, TXNIP, UBA2, UBB, UBE2E3, UBE2I, UBXN11, UXS1, VAMP2, VAMP5, VAMP8, VASP, VBP1, VCL, VEZF1, VMP1, VPS4B, VSNL1, WASF2, WBP4, WDR13, WDR54, WFDC1, WLS, YAF2, YWHAB, ZBTB1, ZBTB16, ZBTB20, ZBTB38, ZFHX3, ZUP1
Column: NIHMS1624031-supplement-1624031_Supp_Tab4.xlsx-Cluster_32-Pericyte
Caption: SCN7A and glutamate receptor GRIA1 suggest alveolar fibroblasts are excitable cells with glutamatergic input (**Supplementary Table 4**)

Paper: PMC7704697 (part 16 of 30)
